Paper: PMC8928774
Gene lists read by software from the paper's tables and supplementary files (Rummagene). Names were converted to human gene symbols, whatever the organism studied; row order is not kept.

Column: DataSheet1.CSV--Unnamed_0
Caption: Click here for additional data file
Genes (653): AAMDC ABCA4 ABTB1 ACAA1 ACTA1 ACTA2 ACTG2 ADAMTSL5 ADIRF AHCY AHDC1 AHSG AIRE AK7 ALKBH7 ANAPC11 ANGPTL7 ANKRD2 ANKRD39 ANKUB1 ANTKMT AP2S1 APOE AQP7 ARHGEF19 ARL2 ARVCF ASIP ATOX1 ATP5MC1 ATP5ME ATP5PF ATP6V0C ATP6V0E2 AURKAIP1 B2M B3GNT9 BAD BATF3 BCKDK BCL7C BEX3 BFSP2 BLOC1S1 BMP3 BNIP1 BOLA2B C1QTNF12 C1QTNF5 CA12 CA4 CA5A CA8 CACNG3 CADPS2 CALB2 CALCB CALCR CAMKK2 CAPSL CARS2 CATIP CAVIN3 CBLN1 CBLN3 CBX6 CCDC124 CCDC148 CCDC167 CCDC180 CCDC183 CCDC33 CCDC71 CCDC85B CCN4 CCN5 CCR5 CCR6 CCS CD2 CD22 CD244 CD274 CD320 CD3E CD47 CDC42EP1 CDC42EP2 CDH15 CDH16 CDHR4 CDHR5 CDPF1 CEACAM16 CEND1 CERS1 CFAP161 CFAP43 CFAP45 CFAP52 CFAP57 CFAP65 CHCHD10 CHMP2A CHRM4 CIITA CIMAP3 CIMIP2A CIPC CISD3 CITED4 CKB CLDND2 CLEC3B CLEC7A CLHC1 CLIC6 CMC1 CMC2 CMTM4 CMTM5 CNFN CNN1 CNP COMMD1 COMMD4 COMMD9 COPE COPS9 COQ4 COX5A COXFA4L2 CPXM2 CRH CRIPT CRLF1 CRTAC1 CRYAB CRYBA4 CRYBB1 CST3 CST6 CTXN3 CXCL10 CXCL9 CYBB DBNDD2 DBP DCDC2B DCUN1D4 DDX49 DENND11 DEPDC5 DES DGKQ DIPK1C DIRAS1 DMAC1 DMC1 DMP1 DNAAF3 DNAH12 DNAH2 DNAH5 DNAH6 DNAH9 DNAI1 DNAI4 DNAJB13 DNLZ DNPH1 DPCD DPM3 DRC1 DRC11 DRC12 DRC3 DRC7 DRG2 DUOXA2 DYNLRB1 DYNLT1 ECEL1 ECI1 ECI2 EDF1 EEF1D EFHB EGFL7 EGFL8 EMC9 EMG1 ENDOG ENDOU ENHO EOMES EQTN ERCC1 ETFB ETV2 EXOSC6 FAAP20 FADS6 FAM216B FAM229A FAM229B FAM234A FAM25A FARS2 FAT2 FAU FCRLA FDX2 FER1L5 FHL1 FIBP FIS1 FJX1 FKBP2 FLACC1 FNDC8 FOXJ1 FRRS1L FXYD3 GABRA6 GABRD GABRR2 GALNT10 GAMT GAS2L2 GBP5 GGT5 GNG11 GNLY GPAT2 GPD1 GPIHBP1 GPR37L1 GPR4 GPT GRID2IP GRIN2C GRM4 GSDMB GTPBP6 GUCY1A2 HCFC1R1 HDHD3 HERC6 HES6 HIGD1B HINT2 HOXA2 HOXB3 HSPB1 HTATIP2 HTR1A HYDIN HYI HYPK ID1 IDO1 IFT27 IL17RC IL2RA IL2RB IL2RG INAFM2 IPCEF1 IQCK IQCN IQUB IRF1 IRS4 ITGAM ITGB7 JCHAIN JRK KCNC3 KCNJ13 KCNJ5 KCNQ2 KIAA0408 KIF18B KIRREL2 KL KLF2 KLHL40 KLK6 KLK7 KRT2 LAMTOR2 LAMTOR4 LCAT LCN2 LCNL1 LCP1 LENG1 LENG9 LGALS1 LIMD2 LIPG LMX1A LRRC23 LRRC24 LRRC46 LSM3 LSM7 LTO1 LYPD6 LYRM4 MACROD1 MAK MAP1LC3A MAP4K2 MAPK12 MAPK15 MB MCRIP1 MDFI MED19 MEDAG MEIS2 METTL27 MFAP2 MFRP MGAT5B MGMT MICOS10 MMAB MMP23B MNMIP1 MOB3B MORN3 MOSPD3 MRPL13 MRPL14 MRPL27 MRPL36 MRPL38 MRPL41 MRPL52 MRPL54 MRPS18A MRPS25 MRPS26 MRPS34 MRPS6 MSX1 MT3 MVD MX2 MYBPC2 MYH11 MYL2 MYPN NAA30 NAPSA NDUFA11 NDUFA13 NDUFA2 NDUFA3 NDUFA5 NDUFA6 NDUFB1 NDUFB11 NDUFB7 NDUFB9 NDUFS5 NDUFS8 NES NEUROD1 NEUROD6 NFIB NGFR NGRN NIBAN3 NINJ2 NLRC3 NLRC5 NLRP13 NME7 NME9 NOP53 NOS1 NOSIP NOXA1 NPDC1 NPTX1 NR1H3 NT5M NTHL1 NTRK1 NUBP2 NUDT16L1 NUDT2 ODAD4 OLFM2 OTOS OTX1 OXLD1 P2RY8 PAGR1 PAQR6 PAX8 PCBD2 PCSK1N PDZK1 PENK PET100 PFDN1 PFDN2 PGAM2 PGBD1 PGLS PHPT1 PKMYT1 PLAC8 PLBD1 PLEKHG6 PLEKHH3 PLIN5 PODNL1 POLE4 POLR2F POLR2I POLRMT POMC POU4F1 PPIL6 PPP1R14B PPP1R17 PPP1R1A PPP1R1B PPP1R35 PRAM1 PRDX5 PRF1 PRKCG PRL PROKR2 PRR19 PRRG2 PRXL2B PSMG3 PSMG4 PTH1R PTH2R PVALB RABAC1 RAMP2 RAMP3 RARRES2 RASIP1 RENBP RGCC RGS4 RHOD RHOG RHPN1 RIBC2 RIMS4 RNASEH2C RNF112 ROMO1 ROPN1 RP9 RPL10 RPL12 RPL13 RPL18A RPL21 RPL27 RPL28 RPL30 RPL31 RPL32 RPL35A RPL36 RPL36AL RPL38 RPL7A RPLP1 RPLP2 RPS10 RPS12 RPS13 RPS15 RPS16 RPS17 RPS19 RPS19BP1 RPS20 RPS21 RPS23 RPS26 RPS5 RPS6 RPS9 RRAS RSPH14 RSPH4A RTN2 RTP4 RUNX3 RWDD3 S100A1 S100A13 S100A14 S100A16 S100A5 SARNP SAXO4 SCIN SDF2L1 SDHD SEL1L3 SELENOP SELENOW SENP2 SERF2 SERINC4 SERPINF1 SF3B5 SFRP5 SH2D7 SHISA3 SHISA4 SIL1 SIVA1 SLC24A3 SLC25A28 SLC30A3 SLC33A2 SLC38A1 SLC39A3 SLC4A5 SLC6A13 SLC6A3 SLC6A5 SLX1A SMDT1 SMIM1 SMIM11 SMIM24 SMIM43 SNRNP25 SNRPG SNTA1 SOHLH1 SOX18 SPA17 SPAG7 SPATA21 SPHK1 SPIN1 SPSB1 SRSF2 SSNA1 ST8SIA5 ST8SIA6 STAC STAR STAT4 STK36 STX8 SULT2B1 SYNGR1 SYNPR TAF10 TBKBP1 TCEA3 TCEAL4 TEN1 TEX11 TH TIAM1 TIMM10 TIMP1 TM7SF2 TMEM107 TMEM119 TMEM125 TMEM134 TMEM141 TMEM150B TMEM151A TMEM176B TMEM177 TMEM256 TMEM81 TMEM86B TMPRSS13 TMSB4X TNFRSF4 TNFSF13B TNNI3 TOB2 TOGARAM2 TPGS1 TPPP3 TPRN TREX1 TRH TRMT44 TSEN54 TSPAN1 TSPAN18 TSPYL5 TSR3 TSSC4 TST TSTD1 TTC12 TTC34 TTLL9 TTR UBA52 UBALD2 UBE2L3 UBXN1 UBXN11 UCP2 UQCRH USHBP1 VAMP5 VAPB VEGFB VMAC VMO1 VWA3A WBP2 WDR83 WDR93 WFDC2 WFDC3 WFIKKN1 WFIKKN2 WHR1 WNT2B WNT5B YAF2 ZBTB38 ZFP57 ZIC1 ZIC4 ZMYND10 ZNF175 ZNF518B ZNF628 ZNF688 ZNHIT1 ZNHIT2

Column: DataSheet2.xlsx-Sheet1-Gene_Name
Caption: Click here for additional data file
Genes (11): CCN4 CKB FOXJ1 HOXA2 LMX1A MB MYL2 PFDN1 POMC TBX2 TTR
